Source: Rummagene, which extracts columns of genes from supplementary tables. Genes are given as human symbols even where the study used another organism, and not in the table's order.

Genes (20): ABCA8 AMIGO2 BCKDHB CASP1 CYFIP2 DCLK1 FUT8 GEM HDAC1 HEPH ID1 KCTD12 MID1 NBN NMI PBX1 PLPP3 RFTN1 SELENBP1 SELENOP
Column: mmr-16-06-8735.nxml--Gene; mmr-16-06-8735.nxml--Gene_name
Caption: illustrated in Fig. 1 and the top 20 DEGs in glaucoma were displayed in **Table III**  Top 20 differentially expressed genes in glaucoma compared with normal controlRFTN1BCKDHBCASP1NMIAMIGO2PLPP3DCLK1KCTD12GEMHEPHID1ABCA8MID1PBX1SEPP1FUT8HDAC1CYFIP2NBNSELENBP1

Paper: PMC5779953
